Paper: PMC12166584
Gene lists read by software from the paper's tables and supplementary files (Rummagene). Names were converted to human gene symbols, whatever the organism studied; row order is not kept.

Column: 13048_2025_Article_1710.nxml-Table_2-Chemical
Genes (6): CYCS ESR1 GAPDH OPRD1 PPARA SIRT1

Column: 13048_2025_1710_MOESM1_ESM.xlsx-Table_S2-Differential_expression_targets_of_phthalates_in_ovarian_cancer
Genes (83): ACADL ACHE ACTA1 ADH5 ALDH18A1 ALDH1A2 ALDH6A1 ANXA3 ANXA6 ARHGAP11A BIRC5 CA2 CANT1 CCND1 CDH11 CHKA CITED2 CKM CLIC2 CRABP2 CTH CYCS CYP2E1 DAPK3 E2F1 ESR1 ESR2 FBP1 GAPDH GSTM2 HDAC6 HMOX1 IDH2 IMPDH2 INSR ISCU LIF LYN MDH2 MGLL MMP2 MUC1 NDC80 NFAT5 NMT1 NR2C2 NUDT5 PCK2 PDE2A PDF PNP POLK PPARA PPARG PRDX6 PRKCA PRKCD PRKCQ PSAT1 PYGM RAC3 RAN REPS1 REV1 RGS12 RPA3 S100A11 SF1 SIN3B SIRT1 SLC6A9 SPA17 SQLE STARD3 STAT5A SUB1 TCEA3 TDRD3 TK2 TYMP TYMS ZEB2 ZNF462
